Paper: PMC5764393
Gene lists read by software from the paper's tables and supplementary files (Rummagene). Names were converted to human gene symbols, whatever the organism studied; row order is not kept.

Column: aging-09-2559-s004.xlsx-Fuschi_et_al_Dataset_S3-Dataset_S3_Commonly_modulated_protein-coding_genes_in_HUVEC_treated_with_H2O2_for_16_or_36_hrs
Caption: 36 hrs (Dataset S2); about 1800 genes were in common between the two timepoints (**Dataset S3**)
Genes (1732): AADAC ABCA10 ABCA5 ABCB9 ABCC1 ABCC10 ABCC5 ABCD1 ABCD4 ABCG1 ABCG2 ABHD10 ABI3BP ABLIM3 ACAD10 ACADM ACAT1 ACAT2 ACER2 ACO1 ACSL4 ACTA2 ACTL6A ACYP1 ADAM32 ADAMTS1 ADAMTS18 ADAMTS3 ADAMTS7 ADCY4 ADCY7 ADK ADM2 ADSL AEN AFF3 AGO4 AGPAT5 AGTRAP AHNAK2 AIF1L AJUBA AK2 AK5 ALCAM ALDH18A1 ALDH1A2 ALDH1B1 ALDH1L2 ALG14 ALG8 ALK ALS2CL ALYREF AMD1 AMPH AMY2B ANAPC15 ANGEL1 ANGPT1 ANGPTL4 ANK3 ANKRA2 ANKRD36C ANKRD42 ANKRD45 ANKZF1 ANLN ANP32A ANP32B ANP32E ANXA4 ANXA5 AP1S2 AP3S1 AP5Z1 APBB3 APOBEC3C APOBEC3F APOBEC3G APOBEC4 APOD APOO AQP1 ARAP1 ARHGAP11A ARHGAP11B ARHGAP18 ARHGAP19 ARHGAP21 ARHGAP27 ARHGEF2 ARID3A ARL13B ARL6IP1 ARL6IP6 ARMC9 ARRB1 ARRDC4 ARVCF ASF1B ASNSD1 ASPH ASPM ASTN2 ASXL3 ATAD2 ATAD5 ATAT1 ATF3 ATG14 ATG16L2 ATG2A ATG4C ATL2 ATP13A1 ATP5F1C ATP5MC1 ATP5MG ATP5PB ATP6V0A1 ATXN7L1 AUNIP AURKA AURKB B3GNT5 BANF1 BARD1 BAX BAZ2A BBC3 BCAP29 BCAS3 BCAT1 BCCIP BCL2A1 BCL2L1 BCL6 BCORL1 BEX2 BHLHE40 BIRC5 BLM BLOC1S2 BMAL2 BMP2 BOLA3 BORA BRCA1 BRCA2 BRI3BP BRIP1 BSDC1 BTBD3 BTG2 BTG3 BUB1 BUB1B BUB3 BUD13 BZW1 BZW2 C12orf57 C12orf75 C12orf76 C18orf54 C1GALT1C1 C1QBP C1RL C1orf21 C21orf58 C2CD5 C2orf66 C3orf18 C4orf46 C5orf34 C9orf40 CA8 CABP4 CACNA2D1 CACYBP CALCOCO1 CALCRL CALM2 CALU CAMTA1 CAND1 CARHSP1 CASP3 CASP8AP2 CATSPER1 CAV1 CBFA2T2 CBFB CBLN3 CBR3 CBX1 CBX2 CBX3 CBX5 CCBE1 CCDC121 CCDC136 CCDC14 CCDC15 CCDC18 CCDC190 CCDC59 CCDC62 CCDC9B CCNA2 CCNB1 CCNB2 CCND2 CCNE1 CCNE2 CCNF CCNL2 CCT2 CCT4 CCT5 CCT6A CCT8 CD163L1 CD34 CDC20 CDC25A CDC25C CDC26 CDC27 CDC42EP2 CDC45 CDC6 CDC7 CDCA2 CDCA3 CDCA4 CDCA7 CDCA8 CDH5 CDIP1 CDK1 CDK2 CDK20 CDK4 CDKN1A CDKN2C CDKN2D CDKN3 CDR2 CEACAM1 CEACAM19 CELSR1 CENATAC CENPA CENPE CENPF CENPH CENPI CENPK CENPL CENPM CENPN CENPO CENPQ CENPW CEP104 CEP112 CEP128 CEP15 CEP152 CEP164 CEP170B CEP192 CEP55 CEP57L1 CEP63 CEP68 CEP78 CEP85 CEP97 CES2 CFAP263 CFB CFDP1 CGAS CGGBP1 CHAC2 CHAF1A CHAF1B CHCHD1 CHCHD4 CHD1L CHD2 CHD6 CHEK1 CHEK2 CHN1 CIP2A CISD1 CISD2 CIT CKAP2 CKAP2L CKAP5 CKLF CKS1B CKS2 CLBA1 CLCN7 CLEC1A CLEC2B CLGN CLIP3 CLIP4 CLN8 CLSPN CMBL CMC2 CMSS1 CNN3 CNNM2 CNRIP1 CNTRL COA4 COL5A1 COPS3 COQ2 COQ3 CORO1C CPAP CPEB2 CPEB4 CPM CRMP1 CRTAC1 CRY2 CSE1L CSF1 CSF2RB CSRP2 CTDSPL2 CTIF CTNNAL1 CTPS1 CTSA CUL1 CUL7 CUL9 CWC15 CXCL16 CXCR6 CYB5B CYBC1 CYCS CYFIP2 CYP1A1 CYP2S1 CYTL1 DARS2 DAW1 DBF4 DBI DCAF12L1 DCDC2B DCLRE1B DCP1B DCTPP1 DCUN1D3 DCXR DDAH1 DDB2 DDX1 DDX39A DDX46 DEDD2 DEK DEPDC1 DEPDC1B DERA DGKA DHFR DHX15 DHX58 DIAPH3 DIMT1 DIS3L DKC1 DLGAP5 DMPK DMTN DNA2 DNAH1 DNAJA1 DNAJC9 DNMT1 DOCK10 DOCK6 DOK5 DONSON DPF2 DPY30 DPYSL3 DRAM1 DRAXIN DSCC1 DSN1 DSTN DTL DTX3 DTYMK DUOX1 DUSP1 DUSP23 DUSP5 DUSP8 DUT DYNLL1 DYRK1B E2F1 E2F2 E2F7 E2F8 EBNA1BP2 ECI2 ECT2 EDA2R EEF1E1 EEF2 EFCAB13 EFNB1 EID1 EIF1AX EIF2B3 EIF4E EIF5AL1 ELMO1 ELOC ELOVL5 ELOVL6 EMC10 EME1 EMP2 ENDOV ENKUR ENO1 ENOPH1 ENPP1 ENTPD4 ENY2 EPAS1 EPHA2 EPHX1 EPOP EPS8L2 ERBB2 ERCC6L ERH ERLIN1 ERN1 ERRFI1 ERV3-1 ESCO2 ESD ESPL1 EVC EVC2 EVI2B EXO1 EXOC6 EXOSC2 EXOSC8 EXOSC9 EZH1 EZH2 EZR FABP4 FABP5 FADS3 FAF1 FAM111A FAM111B FAM184A FAM20A FAM227A FAM234A FANCA FANCB FANCD2 FANCI FANCL FANCM FAR1 FARSB FAS FAT1 FBL FBN1 FBRS FBXL18 FBXO22 FBXO27 FBXO43 FBXO44 FBXO5 FBXW4 FCHSD1 FDFT1 FDX1 FDXR FEN1 FEZ2 FGD4 FGF5 FH FHIP2B FHL2 FHL3 FIGNL1 FIRRM FJX1 FKBP3 FKBP5 FLACC1 FLCN FLG FLNC FLYWCH1 FN3KRP FNDC9 FOXM1 FOXO1 FOXO4 FRAS1 FRS3 FST FSTL3 FTH1 FTL FUCA1 G2E3 G3BP1 G3BP2 GABBR1 GABPA GABPB1 GABRE GADD45A GAL3ST4 GAS2L3 GCKR GCNA GCNT1 GCSAM GDF15 GEMIN6 GEN1 GGA1 GGCT GGH GHDC GIGYF1 GINS1 GINS2 GINS3 GJC1 GLO1 GMNN GMPS GNA14 GNAI3 GNG12 GNPNAT1 GOLGA8A GOLGA8B GOLM1 GOLT1B GON4L GPATCH2L GPC1 GPCPD1 GPD2 GPR108 GPR137C GPR173 GPR180 GPRIN1 GPSM2 GPX8 GRAMD4 GRINA GRIPAP1 GRN GSDME GSPT1 GSTCD GTF2A2 GTF2IRD1 GTSE1 H1-1 H1-2 H1-3 H1-4 H1-5 H2AC11 H2AC13 H2AC14 H2AC15 H2AC16 H2AC18 H2AC19 H2AC20 H2AC21 H2AC6 H2AC8 H2AX H2AZ1 H2AZ2 H2BC12 H2BC12L H2BC13 H2BC14 H2BC15 H2BC18 H2BC21 H2BC5 H2BC9 H3-3B H3C11 H3C12 H3C2 H3C3 H3C6 H3C7 H4C13 H4C2 H4C5 H4C8 HADH HARS2 HASPIN HAUS1 HAUS2 HAUS3 HAUS4 HAUS8 HBS1L HDGFL3 HECTD4 HELLS HELZ2 HES2 HGS HHIP HHIPL1 HINT1 HIVEP2 HJURP HLA-B HLA-DPB1 HMGB1 HMGB2 HMGB3 HMGCL HMGCS1 HMGN1 HMGN2 HMGN3 HMGN5 HMMR HMOX1 HNRNPA2B1 HNRNPA3 HNRNPC HNRNPD HNRNPF HNRNPH3 HNRNPK HNRNPR HOOK2 HOPX HPF1 HPRT1 HSP90AA1 HSP90B1 HSPA14 HSPA2 HSPD1 HSPE1 HTR1B HYLS1 ICAM1 ICMT IDH2 IDI1 IER3IP1 IFNE IGF2R IGFBP1 IGFBP3 IL17RD IL18BP IL4R ILF2 IMPA2 IMPG2 INCENP ING2 ING3 INKA2 INSIG1 IPO11 IPO13 IPO5 IPO9 IQCN IRF7 ISCU ISG15 ISOC1 ITGA2 ITGA6 ITGB8 ITGBL1 ITPKC ITPRIPL1 JAG1 JAK3 JUP KALRN KAT2B KATNAL1 KATNIP KCNJ2 KCNK1 KCNMA1 KCNMB2 KCTD12 KCTD13 KCTD16 KDM4B KDM5B KDM6B KHDRBS1 KHNYN KIAA0319L KIF11 KIF14 KIF15 KIF18A KIF18B KIF20A KIF20B KIF22 KIF23 KIF24 KIF26B KIF2C KIF4A KIF4B KLF4 KLHL21 KLHL22 KLHL23 KLHL4 KNL1 KNSTRN KNTC1 KPNA2 KPNA3 KPNB1 LAMA3 LANCL2 LAP3 LAPTM5 LARP1B LBR LCA5L LCAT LDHA LDHB LENG8 LHX4 LIN52 LIN9 LLPH LMAN1 LMNB1 LMNB2 LOX LPAR1 LPXN LRIG2 LRP1 LRP10 LRR1 LRRC17 LRRC2 LRRC27 LRRC59 LRRC8D LRRCC1 LRSAM1 LSM10 LSM3 LSM4 LSM5 LSM6 LSS LTB4R LTBP2 LTBP3 LTBR LXN LYAR LYRM2 LYST LZTS2 MAD2L1 MAGI3 MAMDC2 MANEA MAP1A MAP2K6 MAP3K10 MAP3K12 MAP3K5 MAPK8IP3 MAPKBP1 MAPRE1 MAPRE3 MARK4 MASP2 MAST4 MASTL MAU2 MAVS MBD1 MBD5 MBNL3 MBOAT1 MCC MCM10 MCM2 MCM3 MCM4 MCM5 MCM6 MCM7 MCM8 MCMBP MCUB MDM2 MEAK7 MED12 MED21 MED30 MELK MEOX2 MERTK METAP1 MFAP2 MGAT5B MGRN1 MICAL1 MINK1 MIS18A MIS18BP1 MKI67 MKKS MKNK2 MLH1 MLIP MLKL MLXIP MMD MME MMP14 MMS22L MN1 MND1 MOB3A MOCOS MOV10L1 MPDU1 MPHOSPH6 MPHOSPH9 MR1 MRAS MRNIP MRPL13 MRPL15 MRPL17 MRPL18 MRPL20 MRPL3 MRPL35 MRPL47 MRPL48 MRPL54 MRPL58 MRPS17 MRPS28 MRPS6 MRTO4 MSH2 MSH6 MST1 MT-ATP8 MTBP MTCH2 MTFR2 MTHFD1 MTHFD2 MTHFR MTHFSD MTLN MTMR12 MTMR3 MX1 MXD1 MXD3 MXI1 MYBL1 MYBL2 MYH10 MYL5 MYO1F MYO5B MZF1 MZT1 NABP1 NACAD NADSYN1 NAGA NANP NANS NAPB NASP NBPF1 NBPF10 NBPF20 NCAPD2 NCAPD3 NCAPG NCAPG2 NCAPH NCAPH2 NCBP1 NCDN NCKAP5L NCOR2 NCR3LG1 NDC1 NDC80 NDRG1 NDRG4 NDST1 NDUFA6 NDUFAB1 NDUFAF2 NDUFAF3 NDUFAF4 NDUFB6 NEDD1 NEGR1 NEIL1 NEIL3 NEK10 NEK2 NETO2 NEXN NF1 NFATC4 NFKB2 NHS NINJ1 NIP7 NIPA2 NIPAL3 NLRP1 NME1 NNMT NOL11 NOL7 NOLC1 NOP16 NOP56 NOP58 NPAS2 NPIPB11 NPIPB4 NPIPB5 NPL NPM1 NPR2 NRAS NRCAM NRG1 NRG4 NRM NRP2 NRXN3 NSD2 NSMF NTPCR NUAK1 NUCB2 NUCKS1 NUCLEOLIN NUDCD1 NUDCD2 NUDT1 NUDT15 NUDT21 NUDT5 NUF2 NUP107 NUP155 NUP188 NUP35 NUP37 NUP43 NUP50 NUP54 NUP85 NUP88 NUS1 NUSAP1 NXT1 OAS1 OAS2 OBI1 OBSCN OIP5 OPN1SW ORAI3 ORC1 ORC6 OSBPL3 OSBPL5 OSBPL7 OXCT1 OXLD1 P4HA2 PABPC1L PAICS PALLD PANX2 PAPLN PAPOLA PAQR6 PARD3B PARP1 PARP10 PARP12 PARP2 PARP3 PARP6 PARPBP PARS2 PATJ PBK PCBP4 PCDH18 PCDHB13 PCLAF PCMT1 PCMTD1 PCNA PCNX2 PDCD5 PDE2A PDE3B PDE4B PDE4D PDGFC PDHB PDLIM3 PDLIM7 PEAR1 PER2 PFDN2 PFKFB2 PGAP3 PGF PGP PGPEP1 PHACTR2 PHF19 PHGDH PHLDA3 PHTF2 PHYH PHYKPL PI4K2B PICK1 PIF1 PIK3CD PIMREG PIP5K1C PITPNM1 PKP4 PLA2G4C PLCD3 PLCXD2 PLD2 PLD3 PLEKHG1 PLEKHG5 PLEKHM1 PLK1 PLK2 PLK3 PLK4 PLS1 PLTP PLXNA2 PLXNA3 PLXNB1 PLXNB2 PLXNB3 PM20D2 PMEPA1 PML PNO1 PNPLA2 PNRC2 POC1A POC5 POGLUT3 POLA1 POLA2 POLD3 POLE POLE2 POLE3 POLL POLQ POLR2D POLR3B POLR3G POLR3K POP1 POP5 POP7 PORCN PPA1 PPAT PPIA PPIF PPIL1 PPM1D PPM1G PPP1CC PPP1R3F PPP2CA PPP2R5B PPP2R5C PRAG1 PRC1 PRDM1 PRDX3 PRIM1 PRIM2 PRKAB2 PRKACB PRKAR2B PRKCD PRKDC PRMT1 PRPS1 PRPS2 PRR11 PRRC2B PSIP1 PSMA2 PSMA3 PSMA4 PSMA5 PSMA7 PSMB5 PSMC3IP PSMD1 PSMD10 PSMD12 PSMD14 PSMD7 PSMG1 PSPC1 PSRC1 PSTPIP2 PTGES3 PTGS2 PTMA PTP4A2 PTPRE PTTG1 PUM3 PUS7 PXN R3HDM2 RAB27A RAB8B RABIF RABL2B RACGAP1 RAD1 RAD18 RAD21 RAD23B RAD51 RAD51AP1 RAD54L RALGAPB RALGDS RAN RANBP1 RANBP10 RBBP7 RBBP8 RBCK1 RBL1 RBM3 RCC2 RDH11 RDX RECQL4 RETSAT RFC1 RFC2 RFC3 RFC4 RFC5 RFLNB RFWD3 RGL4 RGS11 RGS12 RGS4 RGS7BP RHBDD2 RHBDF1 RHBDF2 RHBDL2 RHEB RHNO1 RHPN1 RIBC2 RIN1 RING1 RIOK1 RMI1 RMI2 RNASEH2A RNF123 RNF167 RNF168 RNF213 RNF215 RNF44 ROBO3 RP2 RPA1 RPA2 RPA3 RPF1 RPH3AL RPL36AL RPL39L RPP30 RPP40 RPS6KL1 RRAGB RRM1 RRM2 RRM2B RRP15 RSPH3 RTKN2 RTL5 RTTN RUNDC3B RUSC2 RWDD1 SAAL1 SACK1D SACS SAE1 SAMD14 SAMD4A SAPCD2 SASS6 SAT1 SCAMP5 SCFD2 SCLT1 SCMH1 SCML1 SCN10A SCN3B SDC1 SDSL SEH1L SEL1L3 SELENOK SEMA3A SEMA3D SEPHS1 SERBP1 SERINC2 SERPINB2 SERPINB8 SERPINE2 SERTAD4 SESN1 SESN2 SEZ6L2 SFMBT1 SFXN1 SFXN2 SGO1 SGO2 SH3BGRL2 SH3PXD2A SHC1 SHCBP1 SHISA3 SHMT1 SIDT2 SIMC1 SIN3B SIPA1L2 SIRT6 SKA1 SKA2 SKA3 SKP2 SLBP SLC12A6 SLC12A9 SLC16A5 SLC16A7 SLC24A1 SLC25A10 SLC25A40 SLC25A45 SLC25A5 SLC26A11 SLC27A3 SLC2A11 SLC30A1 SLC35E2B SLC38A7 SLC39A8 SLC40A1 SLC43A3 SLC4A11 SLC6A4 SLC6A8 SLC6A9 SLC7A14 SLC8A1 SLC9A1 SLF1 SLFN11 SLFN13 SLFN5 SLIRP SMAD7 SMAGP SMC1A SMC2 SMC3 SMC4 SMCO4 SMG6 SMIM13 SMS SMYD2 SNAI1 SNRNP25 SNRNP35 SNRNP40 SNRPB2 SNRPD1 SNRPD3 SNRPE SNRPF SNRPG SNX29 SOD1 SORL1 SOX4 SPACA9 SPAG1 SPAG5 SPAG7 SPATA18 SPATA7 SPC24 SPC25 SPCS3 SPDL1 SPDYE1 SPDYE2 SPIN4 SPINT1 SPPL2B SRC SRGAP1 SRP72 SRP9 SRPRB SRSF10 SRSF2 SRSF3 SRSF4 SRSF7 SSB SSBP1 SSH3 SSR1 SSRP1 SSX2IP ST8SIA4 STAG1 STAG3 STAT3 STAT6 STEAP1 STEAP1B STIL STING1 STK32B STK36 STK39 STMN1 STOM STX2 STXBP2 SUB1 SUCLG2 SULF1 SULF2 SULT1B1 SUMO3 SUPT16H SUPT5H SUPT6H SUV39H1 SUV39H2 SVIL SVIP SYNCRIP SYNE2 SYNGAP1 SZT2 TACC3 TAF15 TAF5 TAF7L TANC2 TAP1 TBC1D15 TBC1D3F TBC1D4 TCEA3 TCF19 TCP11L2 TDP1 TEDC1 TEDC2 TEP1 TEX15 TEX30 TFAM TFDP1 TFRC TGFB1 THSD1 TICRR TIMCC TIMM10 TIMM17A TIMM21 TIMM23 TIMM8B TIPIN TK1 TLE4 TLL1 TLR4 TM4SF18 TMC6 TMC7 TMED7 TMEM106C TMEM126B TMEM127 TMEM131 TMEM132A TMEM150A TMEM200A TMEM237 TMEM60 TMEM63A TMEM63B TMEM67 TMEM70 TMEM71 TMEM94 TMEM97 TMPO TMSB15A TMT1A TNFAIP1 TNFRSF10A TNFRSF10B TNFRSF10C TNFRSF14 TNIP1 TNKS TOB1 TOE1 TOLLIP TOM1 TOMM22 TOMM40 TOP2A TOP3A TOPBP1 TOX TP53I3 TP53INP1 TPI1 TPM3 TPP1 TPX2 TRA2B TRAF1 TRAF4 TRANK1 TRAPPC14 TRIB1 TRIM22 TRIM25 TRIM3 TRIM32 TRIM35 TRIM38 TRIM59 TRIM66 TRIM69 TRIM8 TRIO TRIP13 TRMT1 TRMU TROAP TSC1 TSGA10 TSKU TSLIG3B TSPAN11 TSPYL2 TTC21A TTF2 TTK TTLL7 TTN TTYH3 TUB TUBA1B TUBA1C TUBA4A TUBB TUBB4B TUBD1 TUBG1 TUBGCP3 TUBGCP5 TXNDC16 TXNIP TYMS UACA UAP1 UBA2 UBASH3B UBE2C UBE2D2 UBE2H UBE2J1 UBE2L3 UBE2N UBE2S UBE2T UBE2V2 UBN2 UBR4 UBR7 UCHL5 UFC1 UGP2 UHRF1 ULBP1 ULK1 UMPS UNC5C UNG UQCR10 USP1 USP13 USP20 USP35 USP48 VAMP1 VAT1 VBP1 VCPIP1 VDAC1 VDAC3 VEGFC VEPH1 VILL VIP VKORC1L1 VLDLR VPS29 VPS39 VPS8 VRK1 VWCE WASHC2C WBP1 WBP2 WDHD1 WDR27 WDR4 WDR45 WDR59 WDR73 WDR76 WDTC1 WEE1 XPC XPO1 XPO4 XRCC2 XRCC5 XRCC6 XTBD1 YBX1 YBX3 YEATS4 YES1 YPEL3 YWHAE YWHAH ZBTB4 ZBTB40 ZBTB48 ZBTB7B ZDHHC9 ZER1 ZFHX2 ZFHX4 ZFP36L1 ZFP41 ZFPM1 ZFYVE1 ZFYVE26 ZKSCAN1 ZMAT3 ZMIZ2 ZNF160 ZNF175 ZNF180 ZNF182 ZNF185 ZNF200 ZNF211 ZNF213 ZNF22 ZNF229 ZNF274 ZNF337 ZNF367 ZNF383 ZNF385A ZNF418 ZNF419 ZNF423 ZNF425 ZNF438 ZNF444 ZNF460 ZNF462 ZNF471 ZNF490 ZNF493 ZNF506 ZNF511 ZNF514 ZNF528 ZNF558 ZNF561 ZNF586 ZNF600 ZNF606 ZNF610 ZNF621 ZNF623 ZNF627 ZNF629 ZNF662 ZNF677 ZNF697 ZNF772 ZNF791 ZNF81 ZNF841 ZNF844 ZNF862 ZNFX1 ZSCAN18 ZSCAN31 ZSWIM6 ZSWIM8 ZW10 ZWILCH ZWINT

Column: aging-09-2559-s002.xlsx-Fuschi_et_al_Dataset_S1-Dataset_S1_Genes_significantly_modulated_in_HUVEC_treated_with_H2O2_for_16_hrs
Caption: protein coding. Of these, ≈ 2 300 were significantly differentially expressed at 16 hrs (**Dataset S1**)
Genes (2309): A2M AADAC ABCA1 ABCA10 ABCA12 ABCA5 ABCB1 ABCB9 ABCC1 ABCC10 ABCC5 ABCD1 ABCD4 ABCG1 ABCG2 ABHD10 ABHD4 ABI3BP ABLIM3 ABTB2 ACACA ACAD10 ACADM ACAT1 ACAT2 ACER2 ACKR3 ACLY ACO1 ACOT13 ACSL4 ACTA2 ACTB ACTG1 ACTL6A ACTMAP ACVR1B ACYP1 ADAM17 ADAM32 ADAMTS1 ADAMTS18 ADAMTS3 ADAMTS7 ADCY4 ADCY7 ADD3 ADGRL1 ADK ADM2 ADSL AEBP1 AEN AFF3 AGO4 AGPAT5 AGTRAP AHNAK2 AIF1L AJUBA AK2 AK5 AKAP8L ALAS1 ALCAM ALDH18A1 ALDH1A1 ALDH1A2 ALDH1B1 ALDH1L2 ALG14 ALG8 ALK ALS2CL ALYREF AMD1 AMPH AMY2B ANAPC15 ANAPC2 ANGEL1 ANGPT1 ANGPTL4 ANK3 ANKRA2 ANKRD20A1 ANKRD36C ANKRD42 ANKRD45 ANKZF1 ANLN ANP32A ANP32B ANP32E ANXA4 ANXA5 ANXA6 AP1S2 AP3S1 AP5Z1 APBB3 APOBEC3C APOBEC3F APOBEC3G APOBEC4 APOD APOO AQP1 ARAP1 ARFGAP3 ARFGEF3 ARHGAP11A ARHGAP11B ARHGAP18 ARHGAP19 ARHGAP21 ARHGAP27 ARHGDIB ARHGEF10 ARHGEF2 ARHGEF3 ARID3A ARL1 ARL13B ARL3 ARL6IP1 ARL6IP6 ARMC9 ARPC2 ARPC3 ARPC5L ARRB1 ARRDC4 ARSB ARVCF ASB9 ASCC3 ASF1B ASNS ASNSD1 ASPH ASPM ASTN2 ASXL3 ATAD2 ATAD5 ATAT1 ATF3 ATF5 ATG14 ATG16L2 ATG2A ATG4C ATG9A ATL2 ATP13A1 ATP1B3 ATP5F1C ATP5F1E ATP5IF1 ATP5MC1 ATP5MC3 ATP5ME ATP5MG ATP5PB ATP5PF ATP6V0A1 ATP8B1 ATXN7L1 AUNIP AURKA AURKB AVIL B3GNT5 B4GALT6 BANF1 BARD1 BAX BAZ2A BBC3 BBS4 BCAP29 BCAS3 BCAT1 BCCIP BCL2A1 BCL2L1 BCL6 BCORL1 BEND3 BEX2 BHLHE40 BIRC5 BLM BLOC1S2 BLOC1S3 BMAL2 BMP2 BMP4 BOLA3 BORA BRCA1 BRCA2 BRI3BP BRIP1 BSDC1 BTBD3 BTBD6 BTG1 BTG2 BTG3 BUB1 BUB1B BUB3 BUD13 BZW1 BZW2 C12orf57 C12orf75 C12orf76 C18orf54 C1GALT1C1 C1QBP C1RL C1orf174 C1orf198 C1orf21 C21orf58 C2CD5 C2orf66 C3orf18 C3orf52 C3orf70 C4orf46 C5orf34 C9orf40 C9orf72 CA8 CABP4 CACNA2D1 CACYBP CADPS2 CALCOCO1 CALCRL CALD1 CALM1 CALM2 CALM3 CALU CAMTA1 CAND1 CARHSP1 CASP12 CASP3 CASP8AP2 CATSPER1 CAV1 CAVIN3 CBFA2T2 CBFB CBLN3 CBR3 CBS CBX1 CBX2 CBX3 CBX5 CCBE1 CCDC121 CCDC136 CCDC14 CCDC15 CCDC167 CCDC174 CCDC18 CCDC190 CCDC50 CCDC59 CCDC62 CCDC80 CCDC9B CCNA2 CCNB1 CCNB2 CCND2 CCNE1 CCNE2 CCNF CCNL1 CCNL2 CCNYL1 CCT2 CCT4 CCT5 CCT6A CCT8 CD163L1 CD200 CD34 CD82 CD93 CDC20 CDC25A CDC25C CDC26 CDC27 CDC42 CDC42EP2 CDC45 CDC6 CDC7 CDCA2 CDCA3 CDCA4 CDCA7 CDCA8 CDH5 CDIP1 CDK1 CDK2 CDK20 CDK4 CDKN1A CDKN2C CDKN2D CDKN3 CDR2 CEACAM1 CEACAM19 CEBPB CELSR1 CENATAC CENPA CENPE CENPF CENPH CENPI CENPK CENPL CENPM CENPN CENPO CENPQ CENPU CENPV CENPW CEP104 CEP112 CEP128 CEP15 CEP152 CEP164 CEP170B CEP192 CEP250 CEP55 CEP57L1 CEP63 CEP68 CEP78 CEP85 CEP95 CEP97 CES2 CETN2 CFAP20 CFAP20DC CFAP263 CFAP70 CFB CFDP1 CFH CGAS CGGBP1 CHAC1 CHAC2 CHAF1A CHAF1B CHCHD1 CHCHD4 CHCHD7 CHD1L CHD2 CHD6 CHEK1 CHEK2 CHN1 CHSY3 CIP2A CISD1 CISD2 CIT CKAP2 CKAP2L CKAP5 CKLF CKS1B CKS2 CLBA1 CLCN7 CLEC14A CLEC1A CLEC2B CLGN CLIP3 CLIP4 CLN8 CLSPN CMBL CMC2 CMSS1 CNN3 CNNM2 CNOT4 CNRIP1 CNTRL COA4 COL12A1 COL5A1 COL8A1 COPB2 COPS3 COPS6 COPZ1 COQ2 COQ3 COQ8A COQ8B CORO1C COX16 COX5A COX6C COX7A2 COX8A CPAP CPEB2 CPEB4 CPM CPSF6 CREBRF CRELD2 CRMP1 CRTAC1 CRY2 CSE1L CSF1 CSF2RB CSRP2 CSTF3 CTDSPL2 CTH CTIF CTNNAL1 CTPS1 CTSA CTSC CUL1 CUL7 CUL9 CUTA CWC15 CWF19L1 CXCL16 CXCR6 CYB5B CYBC1 CYCS CYFIP2 CYP1A1 CYP2S1 CYTL1 DAD1 DALRD3 DAP DARS2 DAW1 DBF4 DBI DCAF12L1 DCBLD2 DCDC2B DCLRE1B DCP1B DCPH1 DCTPP1 DCUN1D3 DCXR DDAH1 DDB2 DDIAS DDIT3 DDIT4 DDX1 DDX39A DDX46 DEDD2 DEK DEPDC1 DEPDC1B DEPP1 DERA DGKA DHCR24 DHCR7 DHFR DHPS DHRS4L2 DHX15 DHX58 DIAPH1 DIAPH3 DIMT1 DIPK2B DIS3L DKC1 DLGAP5 DMPK DMTN DNA2 DNAH1 DNAJA1 DNAJC9 DNMT1 DNPH1 DOCK10 DOCK6 DOK5 DONSON DPF2 DPM3 DPY30 DPYSL2 DPYSL3 DRAM1 DRAXIN DRP2 DSCC1 DSN1 DSTN DTL DTX3 DTYMK DUOX1 DUSP1 DUSP23 DUSP5 DUSP8 DUT DYNC2H1 DYNLL1 DYRK1B DYRK3 E2F1 E2F2 E2F7 E2F8 EAF1 EBNA1BP2 EBP EBPL ECI2 ECT2 EDA2R EEF1E1 EEF2 EFCAB13 EFNB1 EFNB2 EGFR EHD3 EHD4 EID1 EID3 EIF1AX EIF2B3 EIF4A2 EIF4E EIF4EBP2 EIF5AL1 ELAPOR2 ELMO1 ELOC ELOVL5 ELOVL6 EMC10 EMCN EME1 EML6 EMP2 ENDOV ENKUR ENO1 ENOPH1 ENPP1 ENSA ENTPD1 ENTPD4 ENY2 EPAS1 EPB41L3 EPHA2 EPHX1 EPOP EPS8L2 ERBB2 ERCC6L ERG28 ERH ERLIN1 ERMARD ERN1 ERRFI1 ERV3-1 ESAM ESCO2 ESD ESPL1 ETFA EVC EVC2 EVI2B EXD2 EXO1 EXOC6 EXOSC2 EXOSC8 EXOSC9 EZH1 EZH2 EZR FABP4 FABP5 FADS2 FADS3 FAF1 FAM111A FAM111B FAM114A1 FAM120C FAM124B FAM149B1 FAM167A FAM184A FAM20A FAM227A FAM234A FANCA FANCB FANCD2 FANCI FANCL FANCM FAR1 FARSB FAS FASN FAT1 FBL FBN1 FBRS FBXL18 FBXL7 FBXO22 FBXO27 FBXO32 FBXO43 FBXO44 FBXO5 FBXW4 FBXW7 FCHO2 FCHSD1 FDFT1 FDPS FDX1 FDXR FEN1 FEZ2 FGD4 FGF12 FGF14 FGF5 FH FHIP2B FHL2 FHL3 FIGNL1 FIRRM FJX1 FKBP11 FKBP14 FKBP3 FKBP5 FKBP7 FLACC1 FLCN FLG FLNC FLT1 FLYWCH1 FMN1 FN3KRP FNDC9 FOCAD FOSL2 FOXF1 FOXL1 FOXM1 FOXO1 FOXO4 FOXRED2 FRAS1 FRS3 FRY FST FSTL3 FTH1 FTL FUCA1 G2E3 G3BP1 G3BP2 GABBR1 GABPA GABPB1 GABRE GADD45A GAL3ST4 GALNT6 GAS2L3 GCC2 GCH1 GCKR GCNA GCNT1 GCSAM GDF15 GEM GEMIN6 GEN1 GFOD1 GFUS GGA1 GGCT GGH GHDC GIGYF1 GIMAP7 GINS1 GINS2 GINS3 GJC1 GLO1 GLRX5 GMFG GMNN GMPS GNA14 GNAI3 GNAS GNG12 GNPNAT1 GOLGA8A GOLGA8B GOLM1 GOLT1B GON4L GORASP2 GPATCH2L GPC1 GPCPD1 GPD2 GPR108 GPR137C GPR173 GPR180 GPRC5B GPRIN1 GPSM2 GPX8 GRAMD4 GRINA GRIPAP1 GRN GSDMC GSDME GSPT1 GSTA4 GSTCD GTF2A2 GTF2IRD1 GTPBP2 GTSE1 H1-1 H1-2 H1-3 H1-4 H1-5 H2AC11 H2AC13 H2AC14 H2AC15 H2AC16 H2AC18 H2AC19 H2AC20 H2AC21 H2AC6 H2AC8 H2AX H2AZ1 H2AZ2 H2BC12 H2BC12L H2BC13 H2BC14 H2BC15 H2BC18 H2BC21 H2BC5 H2BC9 H3-3A H3-3B H3C11 H3C12 H3C2 H3C3 H3C6 H3C7 H4C13 H4C2 H4C5 H4C8 HACD1 HACD3 HADH HAPLN3 HARS2 HASPIN HAUS1 HAUS2 HAUS3 HAUS4 HAUS8 HBS1L HDGFL3 HECTD4 HELLS HELZ2 HERC5 HERC6 HES2 HGS HHIP HHIPL1 HIBADH HINT1 HIVEP2 HJURP HLA-B HLA-DPB1 HMCN1 HMGB1 HMGB2 HMGB3 HMGCL HMGCR HMGCS1 HMGN1 HMGN2 HMGN3 HMGN5 HMMR HMOX1 HNMT HNRNPA2B1 HNRNPA3 HNRNPC HNRNPD HNRNPF HNRNPH3 HNRNPK HNRNPR HOOK2 HOPX HOXA10 HPF1 HPRT1 HS1BP3 HSBP1 HSD17B7 HSP90AA1 HSP90B1 HSPA14 HSPA2 HSPA4L HSPA5 HSPD1 HSPE1 HTR1B HYLS1 ICAM1 ICMT IDH2 IDI1 IER3IP1 IFNE IGF2R IGFBP1 IGFBP3 IL17RD IL18BP IL33R IL3RA IL4R ILF2 IMPA2 IMPG2 INCENP ING2 ING3 INKA1 INKA2 INO80C INPP4B INSIG1 INSYN2A IPO11 IPO13 IPO5 IPO9 IQCN IRF7 ISCU ISG15 ISOC1 ITGA10 ITGA2 ITGA6 ITGAE ITGB1 ITGB1BP1 ITGB8 ITGBL1 ITPKC ITPR2 ITPRIPL1 JADE1 JAG1 JAK3 JDP2 JMY JUP KALRN KAT2B KATNAL1 KATNIP KCNJ2 KCNK1 KCNMA1 KCNMB2 KCTD12 KCTD13 KCTD16 KDELR2 KDELR3 KDM4A KDM4B KDM5B KDM6B KDM7A KHDRBS1 KHNYN KIAA0319L KIAA0753 KIAA1614 KIF11 KIF14 KIF15 KIF18A KIF18B KIF20A KIF20B KIF22 KIF23 KIF24 KIF26B KIF2C KIF4A KIF4B KIFBP KIFC1 KIFC3 KIT KLF4 KLHL21 KLHL22 KLHL23 KLHL4 KLRG1 KNL1 KNSTRN KNTC1 KPNA2 KPNA3 KPNB1 KRT10 KSR1 KSR2 LACC1 LAMA3 LANCL2 LAP3 LAPTM5 LARP1B LAT2 LBR LCA5L LCAT LDB2 LDHA LDHB LENG8 LETMD1 LGR4 LHFPL6 LHX4 LIN52 LIN9 LIPA LLPH LMAN1 LMNB1 LMNB2 LMO2 LOX LPAR1 LPIN1 LPXN LRIG2 LRP1 LRP10 LRR1 LRRC17 LRRC2 LRRC27 LRRC59 LRRC75B LRRC8C LRRC8D LRRCC1 LRSAM1 LSM10 LSM3 LSM4 LSM5 LSM6 LSS LTB4R LTBP2 LTBP3 LTBR LURAP1L LXN LYAR LYRM2 LYST LZTS2 MACF1 MAD2L1 MAGED1 MAGI3 MAMDC2 MAMDC4 MANEA MANF MAP1A MAP2 MAP2K6 MAP3K10 MAP3K12 MAP3K20 MAP3K21 MAP3K5 MAPDA MAPK8IP3 MAPK9 MAPKBP1 MAPRE1 MAPRE3 MARCKS MARK4 MASP2 MAST4 MASTL MAU2 MAVS MBD1 MBD5 MBNL3 MBOAT1 MBOAT2 MCC MCM10 MCM2 MCM3 MCM4 MCM5 MCM6 MCM7 MCM8 MCMBP MCUB MDM2 MEAK7 MED12 MED21 MED30 MEF2C MELK MEN1 MEOX2 MERTK METAP1 METTL22 METTL3 MFAP2 MGAT5B MGP MGRN1 MICAL1 MICALL1 MICOS10 MID1 MIGA2 MINAR1 MINK1 MIS18A MIS18BP1 MKI67 MKKS MKNK2 MKS1 MLEC MLH1 MLIP MLKL MLXIP MMAB MMD MME MMP14 MMRN1 MMS22L MN1 MND1 MOB3A MOCOS MOK MORC4 MORF4L1 MOV10L1 MPC2 MPDU1 MPHOSPH6 MPHOSPH9 MPP4 MR1 MRAS MRNIP MRPL13 MRPL14 MRPL15 MRPL17 MRPL18 MRPL20 MRPL3 MRPL35 MRPL47 MRPL48 MRPL51 MRPL54 MRPL57 MRPL58 MRPS17 MRPS28 MRPS6 MRTO4 MSH2 MSH6 MSMO1 MSRB3 MST1 MT-ATP8 MT-CO2 MT-CO3 MT-CYB MT-ND5 MT-ND6 MT1E MTBP MTCH2 MTFR2 MTHFD1 MTHFD2 MTHFR MTHFSD MTLN MTMR12 MTMR14 MTMR3 MTURN MTUS1 MUC6 MVD MX1 MXD1 MXD3 MXI1 MYBL1 MYBL2 MYH10 MYL12A MYL12B MYL5 MYL6 MYLIP MYO15B MYO1B MYO1F MYO5B MYO5C MZF1 MZT1 NAA38 NABP1 NACAD NADSYN1 NAGA NANP NANS NAPB NASP NBPF1 NBPF10 NBPF20 NBR1 NCAPD2 NCAPD3 NCAPG NCAPG2 NCAPH NCAPH2 NCBP1 NCDN NCKAP5L NCOR2 NCR3LG1 NDC1 NDC80 NDRG1 NDRG4 NDST1 NDUFA1 NDUFA6 NDUFAB1 NDUFAF2 NDUFAF3 NDUFAF4 NDUFB1 NDUFB2 NDUFB3 NDUFB6 NDUFC1 NDUFS5 NECTIN4 NEDD1 NEGR1 NEIL1 NEIL3 NEK10 NEK2 NEMP1 NES NETO2 NEXN NF1 NFATC4 NFKB2 NGRN NHS NIBAN1 NINJ1 NIP7 NIPA2 NIPAL3 NIPSNAP2 NIPSNAP3A NLRP1 NME1 NME4 NMT2 NNMT NOL11 NOL7 NOLC1 NOP10 NOP16 NOP56 NOP58 NOTCH2 NPAS2 NPIPB11 NPIPB4 NPIPB5 NPL NPM1 NPR2 NQO1 NR1D1 NR1D2 NR2F1 NR5A2 NRAS NRCAM NRG1 NRG4 NRK NRM NRP2 NRXN3 NSD2 NSDHL NSMF NSUN5 NT5C2 NTAN1 NTPCR NUAK1 NUCB2 NUCKS1 NUCLEOLIN NUDCD1 NUDCD2 NUDT1 NUDT15 NUDT21 NUDT5 NUDT8 NUF2 NUMA1 NUP107 NUP155 NUP188 NUP35 NUP37 NUP43 NUP50 NUP54 NUP85 NUP88 NUPR1 NUS1 NUSAP1 NXT1 OAS1 OAS2 OAT OBI1 OBSCN OBSL1 OGDH OIP5 OPN1SW ORAI3 ORC1 ORC6 OSBPL3 OSBPL5 OSBPL7 OSTC OSTM1 OXCT1 OXLD1 P3H2 P4HA2 P4HA3 P4HTM PABPC1L PAICS PALD1 PALLD PANX2 PAPLN PAPOLA PAQR6 PARD3B PARK7 PARP1 PARP10 PARP12 PARP2 PARP3 PARP6 PARPBP PARS2 PATJ PBK PCBP4 PCDH10 PCDH18 PCDHB13 PCK2 PCLAF PCMT1 PCMTD1 PCNA PCNX2 PDAP1 PDCD5 PDE2A PDE3B PDE4B PDE4D PDGFC PDHB PDIA4 PDIA6 PDLIM3 PDLIM7 PDPR PDZD11 PEAR1 PER2 PEX16 PEX5 PFDN2 PFKFB2 PGAP3 PGF PGK1 PGM3 PGP PGPEP1 PHACTR2 PHF19 PHF8 PHGDH PHLDA2 PHLDA3 PHTF2 PHYH PHYKPL PI4K2B PICK1 PIDD1 PIF1 PIGW PIGX PIK3CD PIK3R3 PIMREG PIP5K1C PITPNM1 PKP2 PKP4 PLA2G4A PLA2G4C PLAUR PLCD3 PLCXD2 PLD2 PLD3 PLEKHA6 PLEKHG1 PLEKHG5 PLEKHM1 PLET1 PLK1 PLK2 PLK3 PLK4 PLS1 PLTP PLXNA1 PLXNA2 PLXNA3 PLXNB1 PLXNB2 PLXNB3 PM20D2 PMAIP1 PMEPA1 PMF1 PML PMP22 PNMA2 PNO1 PNPLA2 PNRC2 POC1A POC5 POGLUT3 POLA1 POLA2 POLD3 POLE POLE2 POLE3 POLE4 POLH POLL POLQ POLR2D POLR3B POLR3G POLR3K POP1 POP5 POP7 PORCN PPA1 PPA2 PPAT PPIA PPIF PPIL1 PPM1D PPM1G PPP1CC PPP1R15A PPP1R16B PPP1R3F PPP2CA PPP2R5B PPP2R5C PPP4R1 PRAG1 PRC1 PRCP PRDM1 PRDX1 PRDX3 PRDX4 PRELID1 PREX2 PRICKLE1 PRIM1 PRIM2 PRKAB2 PRKACB PRKAR2A PRKAR2B PRKCD PRKDC PRMT1 PRPS1 PRPS2 PRR11 PRRC2B PSAT1 PSIP1 PSMA2 PSMA3 PSMA4 PSMA5 PSMA7 PSMB5 PSMC3IP PSMD1 PSMD10 PSMD12 PSMD14 PSMD7 PSMG1 PSPC1 PSRC1 PSTPIP2 PTGER4 PTGES3 PTGR1 PTGS2 PTMA PTMS PTP4A2 PTPN13 PTPRE PTPRK PTRHD1 PTS PTTG1 PUM3 PUS7 PXN R3HDM2 RAB11FIP1 RAB27A RAB2A RAB8B RABIF RABL2B RAC2 RACGAP1 RAD1 RAD18 RAD21 RAD23B RAD50 RAD51 RAD51AP1 RAD54L RALGAPB RALGDS RAN RANBP1 RANBP10 RAPGEF4 RASGRP3 RASSF8 RBBP7 RBBP8 RBCK1 RBL1 RBM3 RCAN1 RCC2 RCN1 RDH11 RDX RECQL4 REEP3 RELB RETSAT REV3L RFC1 RFC2 RFC3 RFC4 RFC5 RFLNB RFTN2 RFWD3 RGCC RGL4 RGS11 RGS12 RGS4 RGS7BP RHBDD2 RHBDD3 RHBDF1 RHBDF2 RHBDL2 RHEB RHNO1 RHOD RHPN1 RIBC2 RIC1 RIMS1 RIN1 RING1 RIOK1 RIOK3 RIT1 RMI1 RMI2 RNASEH2A RNF123 RNF144A RNF167 RNF168 RNF19B RNF213 RNF215 RNF44 RNF7 ROBO3 ROMO1 RP2 RPA1 RPA2 RPA3 RPF1 RPH3AL RPL36AL RPL39L RPP25L RPP30 RPP40 RPS4Y1 RPS6KL1 RRAGB RRM1 RRM2 RRM2B RRP15 RRP36 RSPH3 RSRP1 RSU1 RTKN2 RTL5 RTTN RUNDC3B RUSC2 RWDD1 SAAL1 SACK1D SACS SAE1 SAMD14 SAMD4A SAMD4B SANBR SAPCD2 SAR1A SASH1 SASS6 SAT1 SCAMP5 SCD SCFD2 SCLT1 SCMH1 SCML1 SCN10A SCN3B SDC1 SDF2L1 SDSL SEC13 SEC23A SEC24D SEC61B SEC61G SEH1L SEL1L3 SELENOK SELENOS SELENOW SEMA3A SEMA3D SEPHS1 SERBP1 SERINC2 SERPINB1 SERPINB2 SERPINB8 SERPIND1 SERPINE2 SERTAD4 SESN1 SESN2 SETD3 SEZ6L2 SFMBT1 SFXN1 SFXN2 SGF29 SGO1 SGO2 SGSH SH3BGRL2 SH3PXD2A SHANK3 SHC1 SHCBP1 SHISA3 SHMT1 SIDT2 SIK1 SIMC1 SIN3B SIPA1L2 SIRT6 SKA1 SKA2 SKA3 SKP2 SLBP SLC12A6 SLC12A9 SLC16A5 SLC16A7 SLC20A1 SLC24A1 SLC25A10 SLC25A40 SLC25A45 SLC25A5 SLC26A11 SLC26A4 SLC27A3 SLC2A1 SLC2A11 SLC30A1 SLC35E2B SLC38A7 SLC38A9 SLC39A8 SLC3A2 SLC40A1 SLC43A3 SLC47A1 SLC4A11 SLC6A15 SLC6A4 SLC6A6 SLC6A8 SLC6A9 SLC7A11 SLC7A14 SLC8A1 SLC8B1 SLC9A1 SLF1 SLFN11 SLFN13 SLFN5 SLIRP SLIT3 SLU7 SMAD7 SMAGP SMC1A SMC2 SMC3 SMC4 SMCO4 SMCR8 SMG6 SMIM13 SMIM29 SMS SMYD2 SNAI1 SNAP25 SNCAIP SNRNP25 SNRNP35 SNRNP40 SNRPB2 SNRPD1 SNRPD2 SNRPD3 SNRPE SNRPF SNRPG SNX29 SOD1 SORL1 SORT1 SOX4 SPAAR SPACA9 SPAG1 SPAG5 SPAG7 SPATA18 SPATA31H1 SPATA7 SPC24 SPC25 SPCS3 SPDL1 SPDYE1 SPDYE2 SPIN4 SPINT1 SPPL2B SPRED2 SPRY1 SPTLC2 SQLE SQSTM1 SRC SRGAP1 SRI SRP72 SRP9 SRPRB SRSF10 SRSF2 SRSF3 SRSF4 SRSF7 SSB SSBP1 SSH3 SSR1 SSR3 SSRP1 SSX2IP ST8SIA4 STAG1 STAG3 STARD4 STAT3 STAT6 STC2 STEAP1 STEAP1B STIL STING1 STK32B STK32C STK36 STK39 STMN1 STOM STPG1 STS STX2 STXBP2 STXBP3 SUB1 SUCLG2 SUGCT SULF1 SULF2 SULT1B1 SULT1C4 SUMO3 SUPT16H SUPT5H SUPT6H SUPT7L SUSD6 SUV39H1 SUV39H2 SVBP SVIL SVIP SYNCRIP SYNE1 SYNE2 SYNGAP1 SZT2 TACC3 TAF11 TAF15 TAF5 TAF7L TANC2 TAP1 TBC1D1 TBC1D15 TBC1D19 TBC1D2 TBC1D3F TBC1D4 TBC1D8B TCEA3 TCF19 TCP11L2 TDP1 TEDC1 TEDC2 TENT4B TENT5A TEP1 TES TEX15 TEX30 TFAM TFDP1 TFRC TGFB1 THSD1 TICRR TIGAR TIMCC TIMM10 TIMM17A TIMM21 TIMM23 TIMM8B TIPARP TIPIN TJAP1 TK1 TKFC TLE4 TLL1 TLR3 TLR4 TM4SF18 TMA7 TMBIM4 TMC6 TMC7 TMED7 TMEM106C TMEM126B TMEM127 TMEM131 TMEM132A TMEM150A TMEM154 TMEM167B TMEM200A TMEM237 TMEM268 TMEM43 TMEM47 TMEM50B TMEM60 TMEM63A TMEM63B TMEM67 TMEM70 TMEM71 TMEM94 TMEM97 TMPO TMSB10 TMSB15A TMSB4X TMT1A TNFAIP1 TNFRSF10A TNFRSF10B TNFRSF10C TNFRSF14 TNFRSF1A TNFSF10 TNFSF9 TNIP1 TNKS TOB1 TOE1 TOLLIP TOM1 TOMM22 TOMM40 TOP2A TOP3A TOP3B TOPBP1 TOX TP53I3 TP53INP1 TPI1 TPM1 TPM3 TPM4 TPP1 TPX2 TRA2B TRAF1 TRAF4 TRANK1 TRAPPC14 TRIB1 TRIB2 TRIB3 TRIM22 TRIM25 TRIM26 TRIM3 TRIM32 TRIM35 TRIM38 TRIM59 TRIM66 TRIM69 TRIM8 TRIO TRIP13 TRIP6 TRMT1 TRMU TROAP TRPC4 TRPV4 TSC1 TSGA10 TSKU TSLIG3B TSPAN11 TSPAN13 TSPYL2 TSPYL5 TTC12 TTC14 TTC21A TTF2 TTK TTLL7 TTN TTYH3 TUB TUBA1A TUBA1B TUBA1C TUBA4A TUBB TUBB4B TUBD1 TUBE1 TUBG1 TUBGCP3 TUBGCP5 TXNDC16 TXNDC17 TXNIP TXNL4A TYMS TYSND1 UACA UAP1 UBA2 UBASH3B UBB UBE2C UBE2D2 UBE2E3 UBE2H UBE2J1 UBE2L3 UBE2N UBE2S UBE2T UBE2V2 UBL5 UBN2 UBR4 UBR7 UCHL5 UCP2 UFC1 UGGT1 UGP2 UHRF1 ULBP1 ULK1 UMPS UNC5C UNC93B1 UNG UPP1 UQCC1 UQCC2 UQCR10 UQCRH UQCRQ URB1 USO1 USP1 USP13 USP19 USP20 USP35 USP36 USP4 USP48 VAMP1 VAT1 VBP1 VCPIP1 VDAC1 VDAC3 VEGFA VEGFC VEPH1 VILL VIP VIPAS39 VKORC1L1 VLDLR VPS11 VPS29 VPS39 VPS8 VRK1 VWCE VWF WARS1 WASHC2A WASHC2C WBP1 WBP2 WDHD1 WDR19 WDR24 WDR27 WDR31 WDR4 WDR45 WDR59 WDR73 WDR76 WDTC1 WEE1 WWP2 XAB2 XPC XPO1 XPO4 XRCC2 XRCC5 XRCC6 XTBD1 YBX1 YBX3 YEATS4 YES1 YPEL3 YWHAE YWHAH ZBTB21 ZBTB4 ZBTB40 ZBTB48 ZBTB7B ZC3H3 ZDHHC9 ZER1 ZFC3H1 ZFHX2 ZFHX4 ZFP3 ZFP36L1 ZFP41 ZFPM1 ZFYVE1 ZFYVE26 ZKSCAN1 ZKSCAN7 ZMAT3 ZMIZ2 ZNF160 ZNF175 ZNF180 ZNF182 ZNF185 ZNF195 ZNF200 ZNF211 ZNF213 ZNF22 ZNF229 ZNF264 ZNF274 ZNF277 ZNF337 ZNF33B ZNF367 ZNF37A ZNF383 ZNF385A ZNF408 ZNF418 ZNF419 ZNF423 ZNF425 ZNF438 ZNF441 ZNF444 ZNF460 ZNF462 ZNF471 ZNF490 ZNF493 ZNF506 ZNF511 ZNF514 ZNF518A ZNF528 ZNF558 ZNF561 ZNF562 ZNF568 ZNF583 ZNF586 ZNF600 ZNF606 ZNF608 ZNF610 ZNF621 ZNF623 ZNF627 ZNF629 ZNF630 ZNF654 ZNF655 ZNF662 ZNF677 ZNF697 ZNF699 ZNF704 ZNF718 ZNF761 ZNF772 ZNF791 ZNF81 ZNF839 ZNF841 ZNF844 ZNF862 ZNFX1 ZSCAN18 ZSCAN31 ZSWIM6 ZSWIM8 ZW10 ZWILCH ZWINT
